Paper: PMC13176121
Source: Rummagene, which extracts columns of genes from supplementary tables. Genes are given as human symbols even where the study used another organism, and not in the table's order.

Column: sj-tsv-3-car-10.1177_19476035261446251.tsv--node1; sj-tsv-3-car-10.1177_19476035261446251.tsv--node2; sj-tsv-3-car-10.1177_19476035261446251.tsv--node1; sj-tsv-3-car-10.1177_19476035261446251.tsv--node2
Genes (25): ACAN, ADAMTS4, AGT, C1R, CD14, CILP, COL1A1, COL3A1, COMP, CRTAC1, CTSG, DCN, DKK2, IGF1, IL6, LYVE1, MMP1, MMP13, MMP3, NCAM1, PFN1, POSTN, PPBP, TNC, YWHAQ
